Paper: PMC3303952
Gene lists read by software from the paper's tables and supplementary files (Rummagene). Names were converted to human gene symbols, whatever the organism studied; row order is not kept.

Column: v1.xml-Table_1-Gene
Genes (6): AMT, DLD, GCSH, GLDC, SHMT1, SHMT2
